Paper: PMC9683521
Source: Rummagene, which extracts columns of genes from supplementary tables. Genes are given as human symbols even where the study used another organism, and not in the table's order.

Column: v1.xml-Table_1-Receptor
Genes (7): CSF1 GPBAR1 IL18 IL6 TLR2 TLR4 TLR9
